Paper: PMC4066714
Source: Rummagene, which extracts columns of genes from supplementary tables. Genes are given as human symbols even where the study used another organism, and not in the table's order.

Column: TSWJ2014-946394.pdf-5-Unnamed_4
Genes (6): BAG6, C6orf47, CLIC1, GPANK1, MSH5, PRB3
